Gene lists read by software from the paper's tables and supplementary files (Rummagene). Names were converted to human gene symbols, whatever the organism studied; row order is not kept.

Genes (47): ACTA2, AR, BMP7, CA9, CASP3, CASP8, CDH1, COL1A2, COL3A1, EGFR, F2, FN1, HIF1A, HMOX1, IGF1, IGF1R, IL1B, IL6, KDR, LOX, LPA, MET, MMP1, MMP12, MMP13, MMP2, MMP3, MMP9, MTOR, NOX4, PLG, PPARG, PTGFR, PTGS2, RAC1, RORC, SERPINE1, SMAD2, SMAD3, SMAD7, SOD1, SRC, STAT3, TERT, TGFB1, TP53, UGT1A6
Column: main.nxml-Table_4-Abbreviation

Paper: PMC11255509
